Source: Rummagene, which extracts columns of genes from supplementary tables. Genes are given as human symbols even where the study used another organism, and not in the table's order.

Genes (29): ARG1, CLPP, CPED1, DLK1, ENO3, EPHA7, ERCC6, FAM120A, GOLGA3, GPM6B, HNRNPR, IFT122, IGSF1, LGALS9, MALT1, MICAL3, NBAS, NR2F6, PPIA, PRSS1, RDX, RPS14, RPS27L, SEC23IP, SUB1, TGM3, TTN, UQCRQ, ZNF22
Column: 41467_2024_48588_MOESM8_ESM.xlsx-Pulldown_MS-annotations-Supplementary_Table_3_Biotin-L-alanine_specific_proteins_idetified_by_MS

Paper: PMC11101664
